Paper: PMC12015221
Gene lists read by software from the paper's tables and supplementary files (Rummagene). Names were converted to human gene symbols, whatever the organism studied; row order is not kept.

Column: 41467_2025_59278_MOESM4_ESM.xlsx-Fig_S19-Unnamed_2
Genes (10): ICAM1 CXCL1 CXCL12 CCL5 IL6 TIMP1 IL1RN TNF CXCL2 TREM1
